Paper: PMC3278922 (part 9 of 18)
Gene lists read by software from the paper's tables and supplementary files (Rummagene). Names were converted to human gene symbols, whatever the organism studied; row order is not kept.

Column: srep00264-s3.xls-Supplementary_File_08-Ensembl_ID
Caption: Supplementary InformationSupplementary_Datafiles_excelsheets
Genes (2146): SLC1A3, ALG9, PKN1, ABI1, SLC4A3, CDCA4, PPAN-P2RY11, KIAA0232, JDP2, CHMP4A, ZNF524, EDF1, CHRNA5, STK3, NFKBIB, ZBTB22, VDAC3, NOMO1, CHMP4B, TIMM17B, TBCA, TRIM39, PRKRIP1, TRIM67, TMEM14A, RUNDC1, PGAP3, YES1, ZNF839, SORT1, MYB, MZT2B, SPG11, EPDR1, PCBD1, SLC24A3, LAMC2, RDH11, HSD17B14, ZC3HC1, DDB2, C19orf12, SP4, FBXO32, THBS2, CFL2, EMC10, AMIGO2, PLSCR1, INTS6, IGFBP2, CDC42EP5, TFIP11, PSMC4, COA7, RARRES2, QNG1, GABRP, PAK1, MCUB, CHID1, ARHGEF1, NRBP1, TMEM183A, SCRIB, DDX23, TAB1, COG3, VPS39, CDKAL1, ZNF713, TSPO, HIRIP3, IL32, CNTLN, EXOSC4, VIPAS39, PPARA, FNDC4, CXXC1, PTS, INHBA, NINJ2, MACROD1, SHC1, KMT2D, SPICE1, ALKBH6, MMP14, DPM3, MED29, ANKRD36, SURF2, INTS2, SMYD2, H1-0, NHSL3, MED6, AK3, VPS13C, TYW5, UBE2K, CD2BP2, EIF6, PLPP4, HMGN4, MRPL3, ACYP1, TATDN3, RHPN1, SRSF9, TECR, STK17B, RAB5C, CMC2, PARVB, ENTPD1, RNF114, CARD9, C8orf82, DRC9, GPR137B, MRFAP1, COL9A2, TMEM200A, ELP6, INPP5A, DCLRE1B, ARNT, SART1, TRERF1, CALM3, GSE1, ELMO1, LXN, THOC1, VTCN1, RFX7, THOC6, TMEM186, POC1B, ROPN1B, C1QB, ZNF254, TWF2, SGCB, TSPAN3, HCFC1R1, GPT, VEGFA, SKIL, CNOT8, BTBD3, LAYN, PPIG, PLS3, CAB39L, ALDH1B1, GEMIN2, COCH, TMEM106C, SOX4, SMS, PDGFC, CRYZ, CRELD2, EYA2, CARHSP1, HSPA4L, C1GALT1, PEA15, UBE2S, ADM, MYDGF, MCAM, BUD13, ANKRD26, SERP1, CLTC, ABCF3, ODF2, C16orf46, SVIL, NISCH, MAGOHB, TOPORS, ICE2, DEK, USE1, GYPC, PFDN6, SSNA1, ST8SIA6, CAP2, SLC24A1, FRMD8, ZNF841, WDR54, IL1B, CHST10, KICS2, GRK5, MCTP1, CBR4, AGO2, PMP22, CDC40, FAM120AOS, SLFN13, S100A1, HUS1, LEMD1, B4GALT7, CPNE8, RSAD2, MIEN1, MEA1, ALYREF, ABHD4, SPATS2, EVA1A, MX1, LAMC1, CINP, ANKRD54, RILPL1, CDK9, MLKL, TMED2, NUDC, ARMCX1, FSTL1, HSF1, GNAI1, FOXJ3, TSPAN18, NANS, HLA-A, HNRNPCL1, RPS29, PHF19, ATOSB, NSA2, PPP1R18, ART3, TRIP10, VDR, TREM2, RAB21, SETDB2, RNF214, RENBP, ST3GAL2, BCAT2, HPN, PHETA2, KCTD11, ANGPT2, ZBTB2, RHOBTB1, SRFBP1, EEPD1, TEAD4, SPI1, PLAAT1, PLEKHH3, DYRK3, SUMO2, DNAJB2, PM20D2, RPL12, DBNL, TAGLN2, RAB3IL1, FZD1, HPF1, COPZ2, NPR3, ZNF212, SUMO1, ABCC10, CSRP2, RTF2, POLH, NFIC, P4HA1, UBE2R2, BCAM, XPO7, BPGM, IFI27, SEC61A2, PRXL2B, NUDT2, ETF1, ZNF43, ULBP3, PRMT2, STRADB, BLOC1S5, FAIM, JPT1, ZNF512, DGKD, TXNRD3, CCDC86, P2RX4, DHX16, PLEKHB1, ANXA5, CDK12, SAYSD1, CD2AP, WDHD1, TTC9C, PKIG, MKRN2, TMEM101, DPH6, DDAH1, SPAG16, DHX38, TUBA1B, SLF2, APBB1, MXI1, ABCF1, KRT10, EMSY, HCFC2, BABAM2, DDX55, FAM177A1, ETV6, WNT5B, ZYX, SLC43A3, FBXO34, STX5, SHFL, DYNLRB1, PRKAR2A, HMGCS2, TMEM184A, NES, CDV3, KRT16, CD300A, CYRIB, BCL7B, CEBPB, MAL2, FAM180A, CCDC43, MGAT2, TIMM22, GNB1, TXNL4A, TEX261, CCS, RBBP5, CNN2, PMAIP1, DCUN1D5, ELP3, IL17RC, SPCS2, SLC25A14, PLOD3, RHBDD3, TRAPPC1, EDN2, IRF3, GLIPR2, IGFBP3, CLDND1, ITGAM, OS9, NUDT1, HS6ST3, EPG5, PPP1R16A, NOSIP, CACYBP, TTC21B, CPSF2, WDR75, RGS14, BIRC6, GLT8D1, RP2, CDKN2B, ARHGAP28, COL11A1, RIOK3, MRPL14, TMA16, CAPG, FBLIM1, DPYSL3, NDUFA12, PRICKLE1, SNRPA1, ZNF432, CCDC117, EEF1G, GIN1, GINM1, PMF1, TSLIG1, CD99, PARP10, DEF8, SNRNP35, FLT1, HFE, PRCC, MANBA, CARD19, PIK3AP1, GAL3ST4, ANGPTL2, SDHAF2, HECTD3, WDR47, SLFN12, ATG3, TSG101, GLI4, STMN1, SWI5, IRF5, HACD1, ZNF107, MYORG, CCDC61, RAP2B, ELOF1, TSPAN5, YTHDF3, STPG1, CEP131, ZNF385A, ALDH3B2, SHISA4, NAA50, LAGE3, SMARCD3, ANKH, TFCP2L1, MRPS33, PDLIM2, RUSC2, C11orf52, KAT6B, FOXO4, NUDT14, SNUPN, RAB6A, ITGBL1, CD200, GGA2, CCSER1, NPIPA1, YTHDC1, PUF60, MOCS2, METRNL, PPM1H, KMT5A, TBP, SNRNP70, CDK2, PTGFRN, DNAJA1, BBS5, TNFSF15, SRP54, PDIA5, NPM1, C6orf89, TMEM62, NDUFB3, SRI, NUDT9, MCRIP1, ATP6AP2, PPP6R1, LARP6, CACNB1, OTUD5, FASN, KGD4, RALA, EEF1AKMT1, ZNF768, COG4, HEPH, ZSCAN32, SNW1, TNK2, MTHFD1L, ZNF701, CDH11, UPP1, ZNF830, CRISPLD1, DMAC1, PRRG4, MCFD2, KDM7A, VGLL1, BCKDHB, PTEN, BRK1, DOK2, CTSA, LUZP1, PLPBP, ERI3, LMAN2, USP20, MXRA7, SMU1, HECTD4, NT5C, JRK, ATG101, TMEM45B, EMG1, RB1, KRT15, HCLS1, BTBD19, MEX3B, IK, PRKCI, PTK7, ARL8A, PEX12, NADK, EIF4E2, NET1, ARHGAP30, PXYLP1, BCL2L13, SKOR2, NPIPB5, PRDM11, GADD45A, CAVIN3, NDEL1, FKBP8, PLOD2, NEMP2, ACTN1, FAM76A, POFUT4, ZFAND2B, SUB1, DGCR2, SLC29A1, IFITM10, IFI27L2, CADM1, ZFX, HERC1, MPV17, KIFC2, MRPL17, TNIP1, TMEM80, MEX3C, SNX7, WDR45B, CDC37L1, TUBA1A, IFI27L1, KLHL18, RRAS, DCTN3, ARL1, TRIM21, TMUB1, NAB2, MYL12A, MAP2, CC2D2A, EHBP1, KDM1B, DAZAP1, MDM2, H3-3B, PJA1, KLF15, LMF2, SMO, S100A10, ITGB7, IFI35, ZMAT3, PLGRKT, SNX2, IL10RB, HS6ST1, CROCC, PLEKHA3, MIA3, GLYCTK, RAB3IP, ZNF92, MCM2, TBCB, EIF2AK1, EXOSC3, ADHFE1, SEC62, STIP1, ST3GAL6, TIMP3, NSUN4, MTG2, HEXIM1, MTMR9, UBE2B, SEPTIN10, SYNJ2, SLC16A5, TNC, CYB561D1, SIRT7, CBX6, CPVL, KRT23, ISY1, MAP7D1, IFFO1, BABAM1, ZBTB48, DDX24, FIS1, GAPDH, NOP53, PDCD5, ME2, LAMTOR5, CRABP1, CDKL1, BLCAP, DEPP1, NRARP, BTBD10, COQ2, MED12, SPIN4, TRNP1, SLC25A19, SDHAF4, UBE2Q1, TCTN2, POLD1, SIX5, APLN, PPP1R14B, TNFRSF1A, NDFIP1, FAM199X, LSM12, DYNC1I2, ZNF324, HBB, TM4SF1, FOLH1, HLA-DRB1, KXD1, BARX2, ACSL4, LST1, SLC25A51, DUSP4, RAB31, KLHDC10, CCDC28B, UNC119B, RPL39, INO80E, IQSEC1, ACTR10, LPIN3, SIAH2, DOK5, LZIC, CBR3, TRIM17, PPARG, TTC39C, THBS3, CAMSAP3, LANCL1, EBAG9, MFAP2, PER3, OSBPL1A, COA8, MYL6B, TNNT1, MAN2B1, MIB2, SMAD7, GABARAPL1, STX10, HLA-DPB1, TCF19, TRIM56, SUGCT, MFSD2A, AK2, PPM1G, DMAP1, CDC23, GOLGA7, SORBS1, RPS19BP1, HDHD5, RAB34, VAMP8, NRBP2, GLRX2, TXNDC11, S100A2, RASA3, NAA40, NCOA5, AARD, VPS13B, ST6GALNAC6, PRRC2C, SOX10, TTC22, TCP11L2, LY6G5B, LEPROT, POLDIP3, MRPL24, IFI30, CIAO2B, TIPARP, ZNF217, EIF2D, BMP1, CDK11A, MLLT11, ABTB1, PQBP1, ZNF385D, NT5C3B, RORA, SYDE1, NYNRIN, CHST3, RHEB, UTP3, VWA8, DSC2, SIRT3, RIN2, ZNF76, SAR1B, HAUS1, PPP4C, ENHO, CHL1, DDR2, TJP3, ANAPC16, GLOD4, DNAJC15, PAIP2, GIMAP4, TMEM237, MB21D2, MARCHF3, NDUFC2, FBXO10, VPS26B, FLOT1, PURA, DKK1, MAP1LC3B, CEP63, PPFIBP1, XYLT1, ERVK3-1, PPP2R3A, ANKS6, PPP5C, POGLUT2, GALC, TM2D3, HAPLN3, CPQ, ID4, CALHM2, FYCO1, KCNRG, NRBF2, SNX12, MARCHF5, RALGAPB, EXTL1, ZNF589, PLK1, GPR22, CCN6, STOML1, TSPAN1, ASH2L, TMEM139, SAR1A, ANKRD36C, CCHCR1, TMEM167B, PATJ, BEND6, NBEA, TENT4A, ACIN1, ARHGAP22, CUTC, BTBD7, MYADM, NCOA7, RMI1, CNTROB, EIF2S1, HLA-F, ATP10D, IL20RB, ATXN3, PLIN2, TOR4A, CDKN1A, HNRNPUL2, THRAP3, COX7A1, NABP2, PCSK1N, FABP3, SLC30A5, RHOA, TBCC, ZFTRAF1, APOL1, CEP85L, IFIT2, NDUFS6, CNPY4, NUP155, ORC5, RCOR2, MTMR3, TPM2, URM1, KIAA1191, CALD1, KRT18, TEF, SEC11A, CLIC1, NMNAT1, ERP29, UGGT1, MYLK, SNTB1, TSN, PTMS, AFAP1, TMEM54, NGDN, TTLL1, TLR2, UBXN1, QTMAN, DNAJC1, CD55, ALDH7A1, NUP42, TUSC1, PDE1C, KLK7, ANKRD6, HNRNPH3, SNU13, ATP10A, COMMD2, C11orf58, MARVELD1, MPZL2, ESS2, SCRN3, ARL6IP6, OAS1, SFXN3, FCF1, LRRC14, ME1, ST3GAL3, GLTP, ING4, RAB7A, NPIPA7, CCDC92, CTTNBP2NL, BAX, CCL13, GAS2L1, EXOC6, DYNC1LI1, METTL21A, SDC2, RAB27A, RPS6, GCNT1, SPEG, TMED9, TRAPPC4, KLK6, FUBP3, POFUT1, TRIB1, RALGAPA2, PET117, RREB1, THYN1, ZSCAN29, ATP5MG, HACL2, XPC, LYPD1, PLXNA2, WDFY3, DNTTIP1, CAMTA1, IRF2BPL, ELN, MSH2, ATL3, AP4M1, ARL6, CLMP, RAB35, SMCO4, RAB24, PDIA4, HSD17B6, CD99L2, PLEKHG1, PEBP1, ZFYVE1, PDGFB, MPHOSPH10, BAG5, RAB18, SDE2, PCYOX1L, TCF25, TMEM217, CHN1, CFAP410, BCL2L12, LGALS1, UBE2E3, PPHLN1, TCN2, PFKP, DNMT3A, MLH1, KCTD2, ANGPT1, KANK1, TFEB, GLMP, EPS8L2, STAT6, VPS4A, NME7, RCBTB1, YJEFN3, SPRED2, ZNF79, FAM241B, ZNF493, IRX1, RTKN, PCCA, FZD8, HENMT1, PSMA6, TFE3, ZNF700, ASB13, KLHL7, ATP8A1, ADD2, ERF, SRSF4, RAB29, C1orf216, DBR1, ALAS1, TM2D2, HDAC5, DDIT4, SAA2, ESYT2, GALNT18, TCEAL9, PCSK7, RETREG2, SPINDOC, MAFF, HLA-B, CXADR, HTD2, SOX13, RPL24, PNMA8A, PEDS1, B3GAT3, YIF1A, TWSG1, MSRB3, YPEL4, GOLIM4, ACADSB, TNXB, AXL, RAB23, LRR1, EIF2AK2, RNF26, ZHX1, YPEL1, SIGLEC10, RRAGA, MICALL1, GPCPD1, ERG28, AIG1, MZT1, TAFA3, FAM114A1, FXYD5, EIF5B, PTPN23, IFRD1, EXD2, AJUBA, DONSON, KLK8, RAB8A, ZNF799, PCIF1, NAPA, PCNP, KPNA4, ROBO3, ZBTB14, ORAI2, TMEM107, NAT9, PELO, DDI2, SEPTIN11, TMEM176B, ZBTB26, ZNF574, ZNF138, DNLZ, ALMS1, BTG3, SFXN4, CCDC82, TMX4, LMNB2, TAP2, POFUT3, XTBD1, OCIAD2, B3GNT5, CYB5R1, FAM219A, CYTH2, RIT1, AHNAK2, MYL9, SMPD1, TLE2, CERS5, HLA-E, CD63, MON2, DMXL1, ANKRD65, OVOL2, ADPRS, TMEM50B, MLEC, COPS7A, AFDN, SYNE3, CALR, RSU1, GSTM3, KRI1, RAB6C, DTX3, PIDD1, CDPF1, GAR1, XXYLT1, SLC4A7, CDCA5, GPKOW, ESM1, KRT17, CASP8AP2, FZD7, VAMP2, LTA4H, IFI6, PYGB, ATP6V1B2, SAXO6, RAB14, CHTF8, HTATIP2, ERBB2, SAP30BP, RPE, MGA, NF2, TRIR, SSR3, CFHR1, SQLE, STC2, FKBP4, CDKN2A, USP3, ARL3, COLEC12, NUP35, TMEM18, H2BC21, TMEM125, CEP44, ARLN, EDARADD, RABL2B, DLC1, BTN3A2, BCL11B, H3-5, GLRX5, EXT2, NCK2, ARCN1, PLCXD1, HDAC3, ZNF696, APP, ACTL6A, BAG2, SETD6, EPHB2, SPEN, NUBP1, F12, GTPBP2, SRRM2, PNKP, IFITM3, ARL4C, HIPK3, ELOVL1, SLC10A3, SH3BP5, CRTC2, MAFG, LRP2, GORASP2, TP53INP1, DOP1A, KCNK5, C2orf76, STRN4, MAGI1, FBXW4, ETV1, GDPD1, MRGBP, ACOT13, HK1, ACD, SLU7, SECISBP2, PAM16, ADCK5, ZNF219, TLE3, TMED1, TBC1D17, ARFGAP2, DGAT1, SELENOS, TREX2, UBALD1, DRAM1, TJAP1, FIBP, ANP32E, FYTTD1, KLHL21, PTGR2, ELOC, CIART, MPLKIP, EIF4A3, HNRNPAB, CTSC, C1orf174, WDR20, CD93, BANF1, MANBAL, P3H1, RCN2, JPH2, DNAJC11, NR1H2, RALBP1, FOXK2, MDK, EML2, PRKAB2, DFFA, FMO2, PLEKHB2, GSAP, KCMF1, DCAKD, ENY2, VAT1, PIGT, CMC4, YDJC, ZBED8, CENPN, PPP2R5B, YIF1B, EFHD2, TMIGD3, UQCC2, SLC25A13, RMI2, TMEM43, TRUB2, RHOG, FNBP1L, KATNAL1, KIFBP, CD82, DOCK2, MAML2, RCN3, IKBIP, CITED4, GTF3C5, IDE, SELE, TSLIG3A, NAPRT, CTU1, GAB2, PRXL2C, USF2, TFF3, LLPH, SUPT20H, APOL6, MBTPS1, ANTKMT, MTMR2, SPP1, PYGL, TUBG2, GABPB2, PDCD10, MEGF8, BNIPL, RPL26L1, P3H4, SLC60A2, SUMF2, MTREX, ENGASE, C8orf33, USP18, CDC37, SPDEF, NOAZFP, EIF5A2, TTI2, CYP4Z1, KTN1, HDAC1, TUBB6, CUTA, UBE2D3, NTN1, TMEM234, TIMMDC1, BUB3, GSTM2, MVD, MAOB, PMPCB, FNIP1, EMILIN2, NREP, PET100, TMEM38A, CTNNBL1, GPR155, B4GALT4, RCSD1, AHR, BATF, XG, YIPF3, COX7B, OBSL1, TRIM41, CD59, FOXA1, HRCT1, EIF4EBP1, PSMC2, ZSCAN18, GPC2, GPX8, PDCL3, KITLG, PRDX3, COPS9, CCR1, DHRS4L2, CCDC85B, STING1, CUEDC2, PHLDA1, YWHAE, TTYH1, SLC35D4, MAGED4B, MBD1, H2AX, CCDC51, CAAP1, LILRB2, BTG1, PDLIM7, CCDC124, C2CD2, VTI1B, FAM20C, TMC5, CSRP1, SUN2, YKT6, VSNL1, FJX1, NFKBIL1, KCNJ8, SEPTIN4, CCDC137, MUCL1, NFKBIE, NT5E, EXTL2, FST, DDIT3, PRMT5, FAM162A, CD109, C1QA, NDUFA5, ARHGEF38, ERBB4, TMUB2, YME1L1, LMNA, ZNF707, HPRT1, AKAP11, SPC25, SLC66A2, HRAS, IFNAR1, PMM1, ZNF532, CRELD1, OXCT1, FHL2, BUD23, KCNMB1, BTN2A1, DHRS1, CDK5RAP3, SNN, SERF1A, BNIP3, GARRE1, JRKL, RAB27B, SH2D2A, NIPAL3, DERA, GPATCH3, DDHD1, MRTFB, LRIG1, CCNJ, NDUFB6, RAB11A, ASB1, FN3KRP, HGH1, RPP38, PSMG1, CD68, TUBGCP3, SH3PXD2B, PLAUR, ARHGEF37, MTMR11, GAS6, GPRIN2, BIN3, SLC16A3, C1R, TNKS2, TMEM242, CXXC4, SYNE4, ACTR3B, DYNLT1, NAALADL1, LRRC41, KDSR, TFAP4, TMEM79, GCLM, MBOAT1, VPS28, GTF3C6, ZBTB3, NRSN2, TPM4, TMEM45A, EFNA4, CXCL16, C1orf198, ARL15, LACC1, ARF6, GPR137, CTSL, ZNF141, NDRG1, POLD2, TRIM35, AK1, RPF2, SOX6, TMEM219, XRCC4, MECR, IFT52, SBF1, NUP37, STAC2, HELB, MAGEF1, PXMP2, ISG15, ACTR3, STMN2, DAPK3, SOSTDC1, DOLK, SLC6A11, SLC27A3, BIN1, PAFAH1B2, BCS1L, VKORC1, MAPKBP1, ZNF681, LSR, PSME3, TIMM23B, APEX1, NCBP2, ANXA4, NOMO3, VANGL2, POP7, AQP1, UROD, FNIP2, H1-10, SAE1, HSPE1, OGDH, DHDDS, SPTY2D1, KLHDC8B, NBEAL2, HNRNPA0, HDAC11, AGBL5, ACBD3, HSP90B1, RAB33B, MTMR14, CHEK1, VMA22, FAM193A, SESN1, CNPPD1, GALNT7, TGFBI, MNMIP1, DNAL4, GPATCH1, CDKN2C, PHF13, PRKCD, CRACDL, ATF5, NUMB, RNH1, RGCC, GMPPA, RGP1, SCML2, MAX, CD9, BMPR2, SYNPO, EID2, PIH1D1, TMEM147, PTGER4, SVBP, PRPS2, DNAJB4, FBXL6, ADAP2, COA3, TAOK2, SPSB4, KLC1, CALU, ABHD14A, NUCKS1, CNPY3, ZNF678, LPCAT2, COL4A2, GON7, ZNF280D, PLEKHO1, SLC16A4, ERP27, MDFIC, CNOT12, SECTM1, MOSPD3, TOX3, NFE2L1, ZNF579, DDX11, PTP4A3, AMOTL1, ZNF783, LRRC8D, DCUN1D3, ATP2B1, BMP8B, TRIM26, ARHGEF10L, IGFBP7, POLE4, USP5, AP5B1, POP5, GRIPAP1, RCCD1, BCAS2, TBC1D1, PRSS16, FAM32A, RITA1, KLF6, SIPA1L3, CIRSR, MCAT, HPSE, CCNY, GLRX, FBXL19, IFT172, MAP3K6, TOM1L2, MRI1, NCAPD3, TBC1D12, DMXL2, HSD17B12, CDIPT, CEBPD, NFYC, MRPS24, GTF2F1, ALG13, PCGF1, AIFM2, TBXAS1, AMT, BAG1, CBX4, EXO5, GNB4, KIAA2013, GPX1, DENND4A, ARHGEF35, EIF2AK3, TRAPPC3, SNX6, MYO1E, SACK1H, PSMB9, RASSF1, LAMB3, NDUFA11, UBA2, SYT11, ZNF813, CDK17, SHTN1, MOB3B, MPHOSPH8, TFAM, FAM168B, PRSS23, BOD1, PAPSS1, TMEM161A, MICU1, RAP1A, UBASH3B, SLC12A4, SFXN1, GNPTG, IL34, ABTB2, PSRC1, LMOD1, LOXL3, AKTIP, FKBP9, CDCA3, EHBP1L1, DGCR6L, GSDMD, C3AR1, DMKN, RFC1, P3H2, ARL6IP1, CFDP1, APCDD1, EXOSC5, MS4A1, TOR1B, GRB7, ZMAT2, LAP3, SLC41A1, SLC38A5, MSANTD4, SLTM, GPATCH11, ZNF736, FAM50A, RPP25L, VPS4B, TEAD2, NECAP2, ZNF584, RESF1, IL33, PKMYT1, GSDME, MBP, ARPC5, PPP6R3, DAPK2, RABL2A, TMEM39B, DDA1, SCHIP1, MAGED4, INPP5E, ZNF428, MAPK7, DHODH, AAMP, ATL1, ACAT1, SERAC1, RRAGD, TIMM50, ZNF443, MZT2A, MSR1, SCD5, TMX1, PPM1M, STAT3, FGFR2, IGFBP5, CFAP20, MDFI, TSPAN33, GNAI3, ARHGAP32, RICTOR, HNRNPM, POLI, TBC1D25, FERMT2, MT2A, CHRAC1, TET1, EPHA2, SUPT5H, FOSL2, C9orf152, RUFY1, CSGALNACT2, SEC24A, RHOC, AHSA1, RSL1D1, EMC7, TLR3, VPS26C, PEX1, PPM1F, ZNF90, TRAPPC14, MRPS14, PLA2G2A, SNRPE, KIF3A, ESAM, DDX41, KCNK2, OLA1, HEXB, PDCL, MCCC2, SAV1, PLCG1, ZNF785, STARD3, PRMT1, UBE2H, CYTH3, TNFSF13, TUBB2A, RMDN1, TPRG1L, RPL21, RPL18A, CLCN4, LYRM2, MANF, MAD2L2, PRTFDC1, MTSS2, DSG2, CNTNAP2, URGCP, EMP3, IMPACT, CCDC102A, B4GALT1, PPP1R14A, KIF13B, IFIT1, HNRNPL, PLEKHG2, DCPS, JMJD6, EZH1, BBS7, AS3MT, SMIM29, DDHD2, FSTL3, ACP1, ANXA1, MTCL2, PDHB, FKBP14, EBF1, TMEM182, PBXIP1, SERPINB8, GTPBP8, B3GALT6, FKBP10, INSIG2, THAP7, TNFRSF1B, ABHD17C, SETD3, ATP2B4, CYBA, COL8A2, BIN2, TMED7-TICAM2, TPRA1, PSMD9, DBN1, LTBP1, RNF146, KCTD17, CAP1, MFSD1, TMEM47, CDIP1, NRAS, TP53I13, TGFB1, FMR1, SEC16A, MR1, CNDP2, CNBP, MRPL16, NSD3, GFOD2, MOK, PAQR8, DIS3L, COA6, TINF2, TFPT, GBE1, MFGE8, AIRIM, DNAJC18, AUTS2, RNF166, NMI, BPNT1, CENPT, POGLUT3, MEX3D, ARL13B, ROPN1, ASCC2, ZFC3H1, LRRK2, CMTM8, KLHDC3, TBC1D30, CEP85, SH3BGR, CNN3, ZNF74, SIGLEC9, DPY30, CTSB, NUPR1, BMAL2, TBC1D19, DENR, SIRT2, NUDCD2, PARP1, AMMECR1, COLGALT1, CRCP, TRAM2, COXFA4L2, TOP1MT, ZNF787, RTL8C, CP, SDF2L1, SLC35A2, WNT9A, RPS6KA4, GANAB, SLC37A1, LNP1, ZBED1, LRRC26, ARL16, CGAS, PIP, COL8A1, JOSD1, TMEM238, RBP1, ATOSA, KMO, CENPW, ACP2, ABI3BP, RXRB, RANGRF, ISCA2, MRPL22, RHNO1, KIAA1958, DDAH2, PAQR7, LZTS2, ZNF276, PDIA6, RECQL4, PLEKHG4B, C1S, NAT14, HYCC1, CNOT6L, TMEM35B, SPHK2, HAUS5, HINFP, PSMD4, KAT8, ABHD8, HOMER3, GRB2, FXR2, MGAT4A, MOAP1, IFIT3, C3orf38, PSMC3, STX2, PLEKHG4, PRELID1, NCSTN, PPP1R15A, SLC52A2, AAGAB, IMPA2, GPR161, DNAJB9, PLOD1, CAVIN1, TPPP3, KDM6A, OASL, SMIM26, MELTF, SMAD3, SPART, C1QTNF1, SZRD1, NSMCE3, PDLIM3, HIGD2A, DOHH, BEX3, NGRN, MIMS1, C9orf85, ATIC, ZNF517, PLEKHA4, CBX7, MBIP, FCGR3A, AKR1E2, JUP, TTC27, MINDY1, INF2, ALKBH2, RNF7, LOXL2, GYS1, NXPH3, MARCO, RAB13, SMIM12, TNIP2, MRPL18, PREB, UQCC3, SEC11C, BRSK1, TDRKH, JAG2, NPM3, ESRRA, MAPK6, SACS, CYTH4, GPR68, DMWD, YTHDC2, TPM1, ARRB2, VCP, LOX, BCKDHA, PLEKHF1, PLEKHS1, TCEAL4, UQCC4, GIPC1, UBL7, STX4, FKBP7, ISOC1, CCL2, IKZF5, PSMC6, HNRNPA2B1, TBC1D5, GOLPH3L, RECK, SPDL1, ZNF675, NEXN, SPOUT1, AP1S3, ADPRH, SLC5A3, DNPH1, NTAN1, FKBP2, SLC4A2, PPP2R5D, SAA1, LY6E, HOXA4, ZBTB9, ZNF358, PRPSAP2, BFAR, TRIM29, IPO5, PIN4, WWTR1, ZNF444, CLEC11A, DLGAP5, CMSS1, GSDMC, NRP1, CPT1A, CEP70, CDH3, KRCC1, ZNF503, VPS72, SNX4, PRDX5, WDR26, MRAS, APOOL, ZNF274, FOXK1, IRAK1, EMP1, KLK5, TPM3, DNAJB11, PMVK, KAT5, QPCTL, SPSB1, SLC20A2, RAB4A, DPF2, PSMC1, VPS8, CCDC12, SGCE, ERAP1, UFD1, JOSD2, ATXN7L3, ARHGEF9, AQP5, RALGPS2, RAB38, UNC5B, ZNF462, SPATS2L, TMBIM4, SERF1B, C1QC, PLP2, ANPEP, DNASE2, NRGN, NUCB1, LY6K, MAF, FXYD6, DNAJC25, FLNA, GRINA, KLHL36, SEMA4F, SMARCA1, SERPINB5, GSTK1, TRPC1, C11orf68, CCL8
